Paper: PMC11528422
Source: Rummagene, which extracts columns of genes from supplementary tables. Genes are given as human symbols even where the study used another organism, and not in the table's order.

Column: Presentation2.pdf-8-Unnamed_0
Genes (5): ARHGAP24, BST1, ESYT2, HOOK3, MKRN2

Column: Presentation3.pdf-1-Unnamed_0; Presentation3.pdf-5-Unnamed_0; Presentation3.pdf-7-Unnamed_0; Presentation3.pdf-8-Unnamed_0
Genes (6): ABCB1, ABCF1, ABL1, ADA, AHR, AICDA
